Paper: PMC9627100
Source: Rummagene, which extracts columns of genes from supplementary tables. Genes are given as human symbols even where the study used another organism, and not in the table's order.

Column: main.nxml--Gene
Caption: for the qRT-PCR were designed according to the mRNA sequence of quail in GenBank (**Table 1**)  Primers for real-time quantitative PCRAMHAMHR2GDF9BMP15CYP19A13β-HSDStARFSHRLHRPRLRGnIHGnIHRβ-actin
Genes (7): BMP15 AMH CYP19A1 PRLR FSHR AMHR2 GDF9
